Paper: PMC10594494
Source: Rummagene, which extracts columns of genes from supplementary tables. Genes are given as human symbols even where the study used another organism, and not in the table's order.

Column: IJNS-09-00056.nxml--Assessment_of_Genes_in_Studies_Yes_No
Caption: **Table 3**  Ten selected inborn metabolic disorders and assessment of treatability in different studiesAssociated GeneALDH7A1GALTCPT2GAAGCH1OTCATP7BMMUTTHPAH
Genes (7): OTC, TH, GCH1, CPT2, ALDH7A1, PAH, CTSG
